Gene lists read by software from the paper's tables and supplementary files (Rummagene). Names were converted to human gene symbols, whatever the organism studied; row order is not kept.

Genes (83): CAMTA1 FOXO4 IKZF2 STAT3 RB1 EZH2 TCF7L2 IDH1 RUNX1 CBFA2T3 FOXO1 MAP2K4 NTRK3 CHEK2 PAX5 PPARG PTPN1 TCF3 TP63 NCOA4 TP53 NOTCH3 KLF5 MST1R CREBBP RHOB BRCA2 ETV6 DDX3X BCL10 FAT1 RHOA DNMT1 CDX2 DCC WT1 EPHA1 SH2B3 NR4A3 ZBTB16 ARHGEF12 SYK PRKCB NUP98 BRCA1 DDB2 NSD3 EPHB4 PRKAR1A PTPN11 FOXO3 KLF4 FOXP1 NPM1 DICER1 CDKN1B PML CDH11 FOXA1 EPHA3 FOXL2 SOCS1 SMAD4 FUS MAP3K4 PHF6 LIFR BCR CDC73 TRIM24 DNMT3A NHERF1 NOTCH2 FAS CBL NOTCH1 GPC3 SUZ12 IRF4 NF2 CREB3L1 SPOP FLT3
Column: 41389_2018_34_MOESM2_ESM.xlsx-supplemental_data_v3-Gene_symbol
Caption: Supplemental data

Paper: PMC5852963
